Gene lists read by software from the paper's tables and supplementary files (Rummagene). Names were converted to human gene symbols, whatever the organism studied; row order is not kept.

Genes (15): ACOX3, NOTCH3, PTCH1, IL7, TJP3, RBBP8, MMP15, SERPINA3, ZP4, SUCLG1, DLD, MMRN1, CCR7, RAD21, HNRNPA2B1
Column: main.nxml--Gene_name; main.nxml--ENSG_ID
Caption: (Fig. 3B), there were 16 more abundant (Table 3) and 15 less abundant proteins (**Table 4**)  Proteins with higher levels in cluster 1 compared to the other clustersENSG00000091140ENSG00000163541ENSG00000116996ENSG00000126353ENSG00000196136ENSG00000102996ENSG00000138722ENSG00000087008ENSG00000105289ENSG00000074181ENSG00000104432ENSG00000122566ENSG00000101773ENSG00000164754ENSG00000185920

Genes (532): NOS2, MMP13, LAMB2, ILK, FBN1, SLC2A1, RAD51, CD40LG, EXOC2, COL10A1, RBBP8, FREM3, TEP1, CASP2, EHHADH, FBLN5, ADAMTS9, NID2, B4GALT1, LIN28B, COL4A3, ADAMTS6, MCEE, TCF20, WNT2, COL4A4, TRH, EPYC, HNRNPA2B1, MSRA, CCR9, ITIH2, TNN, MDM2, FREM1, PMS1, DDR1, DUOX2, COL6A2, SERPINA1, ATRIP, DSPP, LOXL3, PAPLN, LPP, METAP2, NT5E, GAR1, PLCG1, VIT, ACRBP, ERCC2, SPOCK1, HAPLN3, WNT11, CMA1, BCAR1, TERT, CASP3, APOE, TNKS2, TPP1, MMP7, FH, TNF, TRAP1, ADAMTS4, GNAS, FANCG, MUC4, LATS1, PTCH1, GBE1, LIG1, DACH1, VLDLR, ACOX2, CFLAR, THBS4, NOS3, FLRT1, STX8, KRT1, SIRT6, NLGN1, SORT1, COX5B, IDH3A, IL36B, ST7, MMP11, ARHGEF2, THBS1, RASA1, CCR2, CCND3, ANGPT1, GPC5, THBS2, CDC27, TOPBP1, SCUBE1, COL18A1, CHEK1, LAMB3, HPSE2, GLI1, ZP4, ACOX3, NFE2L2, PGM2, CCND2, SUCLA2, ADAMTS18, FGFR4, CLDN15, KITLG, PDPR, SART1, IDH2, SNTA1, MLH3, TINAG, RET, CCN1, PMS2, RELN, MUC16, TXNRD1, MMP23B, SIRPB1, GYS2, CLDN2, ITIH1, PPL, ADAMTS13, FOXP3, CXCL10, RAMAC, HPSE, SYMPK, HAPLN1, CD14, NID1, HRG, CARD11, LOXL4, MDH1B, RGN, AR, MPO, SRC, FGF9, CYP2S1, CD34, GC, JAK3, F2, ADAMTS7, PSAP, COLEC12, PARD3, FLT4, FAM193B, PLA2G5, CHRDL2, LECT2, ZP3, F3, LAMA3, FERMT1, GPX3, MST1R, CER1, ABL1, STOML2, JAK2, EME1, PDK4, ITGB4, APOC1, MMUT, CCR7, CLDN6, HTRA1, AFDN, FBLN2, COL9A3, BTD, PYCARD, EFNA5, MERTK, GALM, MT-CO2, RBM34, RASSF1, GPR31, LIPE, COMP, AGER, CDSN, COL3A1, CEACAM7, MMP10, CD93, STN1, FGFR2, COL5A2, ZNF559, HSPG2, PTK7, COL9A1, MATN2, MPL, XBP1, ADAM23, RAD21, FBN3, COL7A1, MET, BARD1, ACVR2B, JAK1, ERCC1, ANGPTL3, LIN28A, PRKAA2, COL19A1, SNAI1, COL5A3, ADAMTSL5, CALD1, SLC39A6, COL11A2, ADAMTS12, FOXC2, CTNNB1, CFTR, TNFAIP6, MMP25, ARHGAP9, TCF3, PARD6A, TMEFF1, OTOA, A1BG, SEMG2, IL6, P3H1, KRT40, SPARCL1, SPON2, CTSK, CBL, GBP1, ANAPC1, RAD18, F11R, ERBB3, EPN3, MYH10, ADAMTSL4, ANGPT2, GPD2, GHRHR, CDK2, DECR2, SORBS1, MMP24, KISS1, POLR2L, AFP, KERA, CSPG4, AHSG, TFF3, CRISPLD2, PRL, TIAM1, BLZF1, GCDH, SRARP, MMP8, MMP1, MYCN, NTN4, EGF, CYBB, UQCRFS1, ACAD9, ADAMTS3, EMILIN2, WNT10B, DMP1, ANGPTL4, VEGFA, IGFBP5, LLGL2, CXCR2, DSP, ITGA7, CAV2, RPSA, AFM, GPC1, CST6, MMP15, PI3, NUDT6, CREB1, FBLN7, EED, MMP19, KNG1, CTSB, VWF, PRDX5, CD248, SHC1, SLX4, SIGLEC1, SERPINA3, EPHA1, HMGCS1, XPC, ACAN, TJP3, APOA4, LAMC3, SPOCK2, PLAT, LYVE1, S100A6, ACSM3, KRAS, TGFB2, COL4A1, IL7, FAS, TGFA, SGCG, ENAM, TECTB, RPTN, XPA, IDH3B, TGFBR3, OLFML3, PLG, MMP3, VWC2, RFC1, HGF, CDC25A, BSG, ADAMTSL3, GDF6, FGFBP1, MGP, TFPI2, MMRN1, AP3B2, PTGR1, SDHA, DOCK1, COL24A1, SETBP1, FARP2, LAMA1, VWA1, SUN2, EGFL6, BLM, FAM50A, BRWD3, FGFR3, MYC, TMEM8B, YBX3, TIMP1, SMAD6, PRKCE, ITGAL, NPTX2, COL22A1, MYD88, SPP1, KLK6, ILKAP, IDO1, GATA3, COL5A1, PATJ, IL10, TIE1, DNM1, CDKN1C, LMO7, S1PR1, HEPACAM, IL12B, WNT2B, MARK2, XPOT, MSH3, DLD, CDK4, EMID1, SMG6, NOTCH4, CPZ, EPB41, TNC, BCAR3, PDGFD, MFAP4, HK2, ABCB1, CXCR1, DAG1, TGFB1, RGS5, PDK3, FANCD2, KLK4, SH3PXD2A, SPINK5, VCL, FANCA, SERPINE1, GCLC, ERCC3, ACLY, HMCN1, LAMA5, TRAPPC6A, APOA1, MATN1, LTBP2, PGAM2, COL17A1, WASF2, MMP26, HRAS, COL13A1, KLK8, PRAMEF12, DEFB118, MMP12, ITIH3, NOTCH2, EMILIN3, ITGB7, ALDOC, SHH, PTPMT1, PLGRKT, KISS1R, CD274, MFAP1, MCM2, DDR2, FRAS1, ADAMTS8, FUT1, ACKR3, CHAD, SERPINE2, EMILIN1, TRAF4, SUCLG1, C6orf15, TMEM132A, BRCA1, SORBS3, ITGB6, LALBA, COL21A1, CCR10, CSF1, BCL2L1, APOH, PIF1, F13B, PPFIA1, NTN3, BDH1, ADAMTS2, GPLD1, EXO1, LAMA4, ENO3, SPARC, RNASE2, SF3B1, PCSK6, PRDM5, PODNL1, LAMB4, COL6A1, RNF8, S100PBP, OXCT2, COL6A5, SGCE, SLC20A2, ACOT12, MMP20, PALLD, YAP1, APLP1, CHCHD3, COL16A1, IGF1R, ERCC4, LTBP4, AMBN, TCP11L1, MMP28, ZP2, NRAP, CHL1, SMO, FGF23, ZP1, PRKCB, SSBP1, ITGA4, COL1A1, LOX, MEPE, NOTCH3
Column: mmc2.xlsx-Protein_summary-Gene_name

Paper: PMC8760550
